Paper: PMC11488268
Gene lists read by software from the paper's tables and supplementary files (Rummagene). Names were converted to human gene symbols, whatever the organism studied; row order is not kept.

Column: 12964_2024_Article_1880.nxml-Table_1-Splicing_factor
Genes (11): PTBP1, IGF2BP3, CTNNBL1, YBX1, RBM17, ESRP1, SFPQ, PQBP1, SRSF2, TARDBP, WBP11

Column: 12964_2024_Article_1880.nxml-Table_2-Gene
Genes (10): ERCC1, BECN1, MST1R, KLF6, CD44, CD82, BCL2L12, RAD52, CDC42, ECM1
